Gene lists read by software from the paper's tables and supplementary files (Rummagene). Names were converted to human gene symbols, whatever the organism studied; row order is not kept.

Genes (13): HPF1, PCNA, APEX1, POLE4, ADPRS, XRCC1, FRG1, PNKP, MPG, NEIL2, NTHL1, PARP4, POLL
Column: 41598_2024_Article_70368.nxml-Table_2-Genes

Paper: PMC11339311
